Gene lists read by software from the paper's tables and supplementary files (Rummagene). Names were converted to human gene symbols, whatever the organism studied; row order is not kept.

Genes (32): DAG1, LMNA, ACTA1, POMGNT1, SELENON, MEGF10, LDB3, VCP, SGCD, DNAJB6, DYSF, TRIM32, SGCB, LAMA2, GNE, TTN, TNPO3, COL6A3, FKTN, SYNE1, FLNC, BAG3, CAV3, POMT1, BIN1, PLEC, DES, TPM3, MYOT, NEB, CRPPA, TPM2
Column: mmc1.docx-0-Gene

Genes (32): SGCG, CFL2, MYF6, MYBPC1, CAPN3, ISCU, CHKB, RYR1, CNTN1, MYH7, PABPN1, CCDC78, COL6A1, FKRP, DMD, TCAP, LARGE1, FHL1, LAMP2, POMT2, ANO5, CRYAB, ITGA7, DNM2, EMD, SGCA, MYBPC3, MYH2, COL6A2, KBTBD13, TNNT1, MTM1
Column: mmc1.docx-0-Gene_1

Paper: PMC11800303
